Paper: PMC11341274
Gene lists read by software from the paper's tables and supplementary files (Rummagene). Names were converted to human gene symbols, whatever the organism studied; row order is not kept.

Column: JCMM-28-e70032-s001.docx-3-ARGs
Genes (96): CKS1B CDK6 CDK7 CDC25C TFDP2 ATM CCND3 CASP3 GADD45A STAT3 RAD9A DIAPH1 CCNF MCM5 CDKN3 HUS1 BRCA1 CDK8 GTSE1 CDC25A CCNH KIF2C BRCA2 CCNE1 MAPT ABL1 MDM2 RHOA ANAPC2 CAMK4 BCL2 MKI67 TFDP1 AURKB TP53 RAD17 RBL1 CDC16 CDK1 CUL2 STMN1 CDK4 NBN CCNA2 BIRC5 CUL3 RB1 TPPP3 RAD51 BCCIP E2F1 CDKN1A KATNA1 CDKN2A PAK1 CDK5R1 ATR MAP2 WEE1 RAD1 E2F4 CDKN1B CCND2 CDK2 CCNG1 KNTC1 CHEK2 MRE11 CCNB1 RAC1 CUL1 CDC20 MNAT1 CCND1 MAD2L2 AURKA MCM4 CDC6 MCM3 CDK5RAP1 CDKN2B CDC42 SKP2 RBL2 SERTAD1 CDC34 CKS2 CCNG2 MAD2L1 CHEK1 CCNC CCNB2 RBBP8 KPNA2 MCM2 CCNT1

Column: JCMM-28-e70032-s001.docx-6-Proteins
Genes (9): PLK1 CAMK4 CDK1 PAK1 TCEAL1 BUB1B MAPK1 STAT3 BRCA1

Column: JCMM-28-e70032-s001.docx-7-Unnamed_0; JCMM-28-e70032-s001.docx-8-Unnamed_0
Genes (15): PAK1 STMN1 CDC6 CCNB2 CDC20 MAP2 AURKB KIF2C CAMK4 CDC25C RAD51 MRE11 CCNF MAPT KATNA1
